Paper: PMC11848190 (part 4 of 4)
Gene lists read by software from the paper's tables and supplementary files (Rummagene). Names were converted to human gene symbols, whatever the organism studied; row order is not kept.

Column: ALZ-21-e14504-s003.xlsx-Microglia_signatures-PNN
Genes (2263): MOXD1, SYT4, CDIP1, STMN3, PBX1, DPYSL3, MARCHF11, RNF144A, MED25, SLC22A10, OPRD1, ENTREP1, BPNT1, SH3BGRL2, ZER1, PEX5L, KAZN, VSTM2L, GALNTL6, KIF3C, FRMD5, DSCAM, SNTB2, GLIS3, TMEM25, SNCB, CLU, LMNTD1, DYNC2H1, SMPD3, HVCN1, GAP43, BZW2, COL19A1, BMP7, SLC24A2, ARHGAP10, SCN2B, CSRNP3, DNAAF11, ARNT2, CHGA, BCAS4, RAB40C, CCDC138, STARD10, AKAP12, LRRTM4, PTCH1, MACF1, CKB, IFT54, CPE, DAG1, LARGE1, NDST3, ANKDD1A, TACC2, RBFOX3, SLC6A11, SMAD1, CACNA2D3, EPB41L4A, PCSK1N, CDKL5, PBX4, PCDH19, TESC, EHD3, MYO5C, EXT1, ZSWIM1, STON2, HID1, CDH4, SPTBN1, MAPK10, ANXA6, PRKAR2B, THSD7A, GNG3, MT-ND2, ECM1, SLC25A18, AFG1L, EPHA5, RIDA, PCDH17, RASGEF1A, ABCB9, AMOTL2, MDFIC, AGBL4, WASF3, GABRA2, OPTN, IQSEC3, RAB9B, IFT57, SLC41A2, GLI3, MORN4, DTX1, B9D1, NPHP1, CHMP7, CPTP, JPH1, CHL1, KCNV1, CACNA1I, MARK1, ANKRD29, TXNDC16, CD47, PRKG1, TEF, LHX2, STX1B, CLSTN3, ABI3BP, NOVA2, YAP1, GVQW3, TMEM145, GNG12, SLC6A17, GRIK3, CDH20, LGR5, FBXO21, PLPPR4, SLC60A1, COQ8B, BEGAIN, CNTFR, DGKI, TOP6BL, GFPT2, ACTN1, HS6ST2, ADGRB2, SLC35F3, PAPLN, TCEAL2, PRPF40B, NHS, ALS2, DYNC2I1, CACNB2, GASK1A, GPSM1, GAS2, GALNT14, NPAS2, IL17RB, STOX1, FHOD3, TSPYL2, MEIS3, ADCY3, SEPTIN11, ADD2, LINGO2, EMID1, CTDSPL, CHDH, GRAMD2B, C12orf60, DTX4, RTN4R, BLVRA, CNTN6, ASTN2, GOLGA6L7, RAB6B, XYLT1, ZDHHC11B, FKBP8, PHKA1, CCDC3, FGFR3, EPHX4, FGFR2, OAF, TYW2, ZBTB7A, PTPRS, TCTN2, TMEM63B, LPCAT4, TAFA5, GRIN2C, SNAPC4, SEMA3A, SLC26A4, CRPPA, FSTL1, NAT14, ASIC2, AR, BRINP2, EGFL7, UBE2QL1, SEMA6D, RCAN2, OLFM2, ZDBF2, FAM171B, PPARGC1A, ARHGEF25, SLC25A29, PGAM5, LONRF2, ZNF385B, CTTN, ITGA8, PLPP7, CDKL2, NRXN2, METTL2B, HACD3, ZFHX2, KIAA1755, GET1, ADRA1B, SATB2, ST6GALNAC5, PRKAA2, MT-CYB, VPS13A, ZNF98, PTPRF, FAXC, ZNF462, TOGARAM2, UBAP1L, MALRD1, MACROD2, BCL6, CPAMD8, TNR, ANO3, STXBP1, NCKAP1, AQP1, PAK3, ADAMTS3, GPC6, GABRG2, MMP16, STAC2, KLHL13, LMAN2L, DST, RAB15, SLC35F1, FYN, EPHA7, GLDC, SCN8A, DENND6B, TMEFF2, SETBP1, LMO3, NRG2, STRIP2, TOX, KCNB1, NECAB1, DIRAS2, CFAP36, NWD2, PNCK, NCDN, SYNE1, AMPH, ARHGEF3, B4GALNT1, SVEP1, FNDC10, TMEM196, KCNK1, TRIM69, UBXN6, TMEM150C, SBK1, FIGN, AGT, RBFOX1, HTR1E, TSPAN13, CMTM4, OCA2, TOMM70, KAT6B, KCNN1, GADD45B, NMT2, RTKN2, CSMD3, GRIK1, SH3GLB2, BMERB1, ATP8A1, GNAZ, MT-ATP6, ZFPM2, HS3ST2, DENND2A, FRMPD4, SNTG2, CNTNAP2, RADX, CNKSR3, ATP2B2, DMD, UNC5D, IQSEC1, CORO2B, NRG3, ZDHHC1, PIN1, SLC26A3, ITGA7, NEUROD2, EFNA5, SNRPB, CACNG8, MAGI2, GMPR, CKMT1B, MEGF11, HTR2A, PHYHIP, RORB, PAX6, PORCN, RAP1GAP, GPR176, CBX6, NEK11, TTLL9, LRFN2, SOX13, IGF1R, RNF157, MARK4, FRRS1L, OGDHL, GLB1L3, MLST8, BICC1, ASIC3, RARB, LRRN3, MIMS2, MPP2, NAP1L2, REV3L, SYTL2, PKP4, PTPRO, PDP1, THRB, LIMCH1, DBT, ELAVL2, CALM3, PALM2AKAP2, VPS9D1, GPR85, ATP5F1D, DOCK3, NEXMIF, SLC39A11, TNRC6A, SORCS2, SAMD3, SMIM20, FLRT2, SDR39U1, SLC8A2, MAP2K2, SLC12A2, MAL2, DNAL1, CNGB3, REEP2, THRA, P4HA2, PRDM16, MMP28, B3GAT1, MAPK4, ACSS3, KCTD1, C2orf80, TJP1, GREB1, POU3F3, COX7C, TRMT9B, CXXC4, CSMD2, BICD1, ARSJ, RAB3C, KIRREL3, DCLK2, CDHR3, POLR3D, HEPH, RIT2, SOBP, CDH8, CDH18, LRRC9, NKX2-2, CUX2, HUNK, B4GALT2, B3GALT2, TTLL7, DAB1, ZYX, CEP126, STXBP6, CA8, KCNN2, ELP1, RSPO2, SAMD5, AHDC1, RNF123, SGCZ, NR4A1, GREM2, VSNL1, WFS1, BRINP3, ABLIM1, TMEM266, IFT81, VWC2L, COBLL1, SCN3B, DOK6, RAD9A, C1QTNF4, RAVER2, NRN1, NOVA1, CFAP299, AJM1, CAMKV, MYLK, HCN1, BTD, SYNPR, DNM3, GDAP1, PTPRR, MLIP, ARHGAP29, NTHL1, OVCH1, CRYBG1, THY1, FRY, AACS, LTBP3, RAPGEF4, SPARCL1, TMEM47, ATP2B1, MARCHF4, PRRT1, IGSF8, GPLD1, KNDC1, TMEM74, LDB2, DDHD2, COLGALT2, SLC6A8, DSTN, TAGLN3, SFXN1, CCBE1, PDGFRB, PHACTR1, CBLN4, COL16A1, LRRC41, HSPA4L, NR2F1, MT-ND4L, PAWR, COL26A1, DPP6, HS6ST3, CCDC136, CAMK2B, MTSS2, CCSER1, LONRF1, KLHL29, NRAS, ANTXR1, TNIK, ZFR2, SYNPO, SH3D19, PDE1A, ICA1L, CADM3, ENTPD3, GABRG3, BCR, NGEF, DMPK, DAAM2, FAM169A, SPAG1, FAM131B, PRSS3, ZNF335, CDH22, KCND3, GPR158, DCC, LPIN1, RNF24, AOPEP, ASB3, PHF21B, MTARC2, CRMP1, DCAKD, NXPH1, ELAVL4, VAV3, AFDN, GABRA4, ZDHHC15, DPY19L2, MPP7, SASS6, KLF15, BCAR1, TMEM132C, CSRP1, FEZ1, CFAP52, ROBO1, CNTN4, CHST12, SMOC1, FBN1, RAB11FIP3, COL4A2, HTATSF1, PDZD4, PLXNB1, RANBP3L, SLC9B2, TTC21A, IQCK, RASGRF2, ART3, JAM3, INTU, FBLN7, PLCB4, PLEKHA6, TARBP1, TMEM120B, YJEFN3, SCD5, SEZ6, LHFPL3, EPB41L4B, CDH3, LTBP1, FBXL7, NCAM1, EML6, SSX2IP, B3GAT2, TNS2, ANKRD30BL, GPR22, REEP1, CCDC61, PRDX5, GALNT13, RGMA, PARD3B, MYL6B, CNTNAP4, SHROOM2, CAMTA1, SLC30A10, GUK1, ZIC1, MCC, ARK2C, KCNK10, MTRFR, MEGF9, ZFYVE9, LRP1B, ZNF487, LRP4, COL12A1, AHI1, INPP4B, PARVA, FERMT2, NFE2L1, SNX32, OPCML, ABAT, SMO, ADCYAP1R1, TMEM232, LGI4, MYH7B, AK5, ZNF804B, GREB1L, MTARC1, ENOX1, PCSK2, SLC44A5, SLC25A23, MCFD2, RAB3D, SLC38A1, SOX9, F3, SEMA4B, TRHDE, MFAP3L, ZDHHC22, CABLES1, SEC14L2, IRAG1, GPC5, KHDRBS2, MYO16, HMGB1, WWC1, NAV2, INTS11, PRELID3A, TTLL11, SCN2A, JMJD6, GALNT9, KCNC1, SORBS2, ASPH, CARMIL1, LAMA5, SMAD9, ITPKA, AK4, KCNJ6, TBCE, PDE10A, BCAN, CEP112, PTPN3, KCTD2, ARFGEF3, HTR2C, SMARCD3, PCDH7, PYGB, PCLO, CLEC2L, NLGN3, ANKMY2, PKIG, SLC38A11, RNF167, COL27A1, TOM1L2, CELF5, HPSE2, HILPDA, SLC7A2, SCN9A, B4GALNT4, PACRG, SLC1A2, CTXN1, METTL6, RMDN3, ZC3H12B, KLHL1, PRMT8, WDR17, CSPG5, LY6H, LAMB1, FGF17, MSRB3, GRM7, TCF7L1, XYLT2, GHR, IRS1, COL4A1, ABHD6, SERPINI1, ZNF365, MOSMO, KALRN, PRR36, USP2, VSTM2B, SMTN, TRPC1, CRIM1, CTNNAL1, ANO4, PRLR, IL12RB2, SCN1A, DOCK1, BCAT2, LNP1, NEGR1, CBLN2, HACL1, BAALC, TOX2, PLGLB1, LRFN5, GPR135, FBXO27, DOCK9, CYFIP2, AP5S1, ZMYM3, SPAG16, LRRC49, FAM135B, BSG, DKK3, PRH1, DACH2, WASF1, ST7, PARM1, GPI, ADGRB1, MAP6, RASGEF1B, NLGN4X, GRIA4, TCAF2, DYNLL2, STEAP2, SLC6A1, TRIM47, DDAH1, CDH9, CLIC5, KCNB2, HLF, RFLNA, LMNA, RIMBP2, ADCY8, WNK2, BAIAP2, RYR3, CPT1C, CRTAC1, PPFIA2, TRAP1, RNF128, KREMEN1, SNTA1, CFAP47, ABHD17C, SLCO3A1, NAPEPLD, MROH1, SPTB, CNNM2, NSG2, PCDH15, TBC1D17, SV2A, FMN2, RAB27B, SLC47A1, SLC25A12, SLF1, THSD7B, CLIP4, CRTC1, ZNF827, NUCB2, ADAM22, MOAP1, GABRB3, SEZ6L, TGFB2, RALGPS1, KCNH7, PDGFRA, EPHA6, KCND2, ADAMTS9, FAM184A, MPPED1, FAM178B, MATN2, PPM1A, RGS6, PPFIA4, CYP4X1, NTRK2, TRPC3, PACSIN1, WDR49, FBXL2, CNNM1, SPHKAP, SDC2, ANGPT1, METTL24, MNS1, PXYLP1, LMTK3, ABCD2, KIAA1217, AQP4, GRIK2, IPO5, GALNT18, NDFIP2, RYR2, MAPK11, FBXO17, CREG2, UNC13C, SLC13A3, SPOCK3, CAMK1G, AFF2, BMPR1B, KIF3A, NRSN1, EPHA4, VAT1L, NKIRAS1, TENM1, SCG5, FAM107A, ZNF771, MARCKSL1, GPM6B, PREX2, PITPNM3, FGF13, JAKMIP1, GALNT17, FAM181B, CCDC30, OSBP2, NFIX, RASD1, PPP1R1B, KCNT1, MTUS2, FILIP1, HS3ST5, TPD52L1, BEND6, TNC, SOX5, UCHL1, USP54, POLD2, NTM, RUNDC3A, TUB, CPLX1, PRMT1, PCSK4, SYNGR3, RHBDD2, SNAP25, DLGAP3, LRIG1, USP28, AP3B2, SEL1L3, GPHN, TRIM9, CACNA1C, ARMC2, SULT4A1, JCAD, SHANK1, WLS, PRICKLE1, HIF3A, CADM4, FAT4, GFOD1, PDE4DIP, MAP1B, GAN, PTPRN, SLC1A1, VWA3A, EBF4, ALK, VSTM2A, KIF5A, STXBP5L, ADIRF, ELMOD1, IFFO2, PRKD1, ADPRHL1, SYT14, TPST1, GAD2, PAM, MCTP1, PLD5, PTPRB, ITPKB, MSI2, NRXN1, KCNN3, GRIN3A, FAM171A1, ROBO2, EHBP1, ANKRD28, CHN1, CELF4, NME5, DIXDC1, AK3, SLC25A21, MEGF10, RPS6KA2, PPP4R4, SCN4B, GRIA3, CCDC59, MAST1, PPP2R2B, ETNPPL, PTPN21, BBS7, GPM6A, OPHN1, EDNRB, MYH14, MPDZ, TRIM2, CEP78, ALG10B, GALNT16, GFRA2, GFER, ADRA1A, EDIL3, HRH3, ODF2, ILDR2, TTYH1, KIAA1958, ADAMTSL1, MATCAP2, RIPOR2, PTPRK, YIPF7, SGIP1, KCNC2, GEM, ARHGEF4, CLMP, CAMK2A, FAAH2, ASIC1, MGST1, CAMKK1, UNC13A, AGFG2, CLIP1, VIPR1, TUBE1, PLS3, CCDC57, C8orf34, FSD1, RORA, OXCT1, SLC7A14, PRR16, PLCXD3, DLGAP1, PURG, HYDIN, MID1, UPP2, CD44, GABRB2, SGSM1, SYCP2L, SLC6A15, DTNA, CACNG2, CNIH3, ADGRA1, ENSA, CXCL14, TUSC3, TMOD1, FGD6, DGKG, NAV3, HECW2, ADAMTS16, PCDH10, ACTL6B, TMX4, APBB2, AHCYL1, ARHGEF26, LNX1, RTN3, KIAA0319, MRAS, SUSD4, JHY, PDE8B, UNC5A, ZNF549, SGCD, ZFHX4, EFCAB10, CNN3, HIP1R, SEMA5B, CDH13, SH3BGR, FAM184B, NKAIN3, VXN, MAP7D2, TDRP, STOX2, HOPX, SYP, GSG1L, ANK3, FHL1, PAK5, CMYA5, ELAVL3, ABCA10, TRPC5, PLSCR4, HOOK1, NIPAL2, TNS1, CRY2, LRRC34, SYN3, ENO2, BRMS1L, PPM1E, MAOA, NPAS1, MYH10, CASKIN1, ISOC2, HPCAL4, NRG1, WSB2, BRSK2, COL28A1, GABRB1, EGFR, SPEG, BSN, PLA2R1, BCL7A, PRB2, SVIL, RHPN1, CHST3, BRINP1, COBL, SOX6, CADPS, SOX2, CTIF, ATCAY, AARS1, CRACDL, THBS4, NWD1, TMTC1, ADGRB3, SASH1, TCFL5, UAP1, WDR19, AJAP1, CDH2, KCTD17, DISP2, MMP17, PITPNC1, FBXO36, GRIN2B, PRSS23, TMEM120A, PSD2, MRGBP, KIFC2, CYP46A1, SLIT3, MPPED2, ZNF519, KITLG, CERS4, TCERG1L, BEX3, ZNRF3, HSPB8, DNAJC6, AMZ1, COQ5, ST6GAL2, TEX9, TTLL12, NEO1, PCGF5, RBPMS, TMEM64, IMPDH1, SGCE, ZNF667, NELL2, URGCP, NLGN2, RETREG1, SSBP3, DSCAML1, SLC39A12, MSRA, NEBL, ALDH5A1, ANKRD26, NECTIN1, DMTN, PSMG4, PTPN5, HSPA12A, VPS37B, IKZF4, GPR37L1, DLGAP4, ST8SIA3, SRRM4, MAP3K21, KLHL7, ROR1, TNRC6C, BAIAP3, CFAP69, TESPA1, PNMA2, PRRX1, ANKS1B, NINL, ADCY9, RGS7BP, LRRN2, TTBK1, AMER2, SYT11, GRK4, LRRC7, RELN, PLPP3, RHBDL3, CLDN10, CFAP61, CACNG7, PC, ME1, ANKRD36C, KLF12, CFAP251, C2orf72, DMGDH, KIF5C, MYBPC1, RFX2, SMOX, FAM217B, CCDC159, ADAM12, GOLGA7B, ZBTB7C, MGLL, SPMIP6, SCAMP5, TLL1, SYT7, NDRG4, MT-CO2, FAM153A, DOK5, FRMD6, RANBP17, APP, SNRPF, FGF2, SULT1A1, ASAP3, NFIB, DCX, PCDH9, KCNK12, PJA1, TMEM184B, TLCD3B, KCTD3, BCL11B, SEMA5A, ABTB2, PLPP4, ALDH7A1, EPB41L1, SAXO4, SDC4, PLXNA2, ABHD8, PHYHD1, CLIC4, EML5, CNTN1, SCMH1, CSMD1, CADM1, DNAH7, MT1G, DLG5, SLC14A1, RNF19A, GLI2, NTNG1, NAV1, GOLM1, MGAT3, PTOV1, PLPPR1, SNTG1, OTUD7A, SLC24A4, KCNIP2, RGS7, FGF9, BACH2, ACACB, PRRG3, ZHX3, SLC25A4, CALD1, MPP1, ANTXR2, LHFPL6, KCTD8, FBXO31, FAT1, SPOCK2, CLSTN2, SLC7A11, CX3CL1, CLVS1, DIP2C, CDKL1, PGAP1, RALYL, TSPAN16, AGBL1, OLFM1, GRIP1, ZNF517, CDH10, ANO2, SLC22A15, NKAIN1, ST8SIA1, JAKMIP3, SGPP2, SEMA6A, SANBR, SLC25A48, PDZD2, RHBDL1, FXYD7, MAST4, PALM, MAP2, PATJ, SPOCK1, L1CAM, SORCS1, ATOX1, CALN1, NHERF1, MAP1A, HIC2, DZIP1, PCNT, CACHD1, NPTX1, ADGRL3, SLITRK1, SYT16, MT-CO1, SRP9, ZNF704, ANK1, MRTO4, SNPH, STAT4, EFR3B, CCDC181, SNRPN, RGN, PHF24, CFAP46, FBXO2, MLLT3, EFEMP1, SEPTIN1, COL5A3, TGFBR3, MLF2, WWTR1, FASN, CDK5R1, CYP7B1, CEMIP, IQCH, ABCC9, PRKCE, COL6A1, NRGN, ORMDL2, GRM8, ANGPTL4, TLE1, COL11A1, ARHGAP44, DPP10, NME7, TBKBP1, LMTK2, CIT, ZMAT4, SYNM, ASAP2, MDGA2, GABBR1, ZNF546, GLIS1, SHISA9, LINGO1, ZDHHC17, NCALD, CYP26C1, SHC2, ANKRD23, DRP2, MT-CO3, CIBAR1, TMEM59L, ATPAF1, PCDH11X, ATP6V0E2, ZNF385D, PSMD10, BDH1, SLC12A5, RPH3A, ACVR1B, ADAMTS19, ADD3, THOC5, SEPTIN9, LAMA3, MT1M, MTMR7, IGFBP5, LAMA4, TRMT2A, PTPRN2, LCA5, GNB5, C1orf115, TRNP1, SPTBN2, ZNF346, SLITRK5, SPTAN1, MGAT4C, RIMS1, NEURL1, NALCN, CEND1, ZNF423, CSTPP1, FSTL5, NCAN, NCS1, SYT13, GRIA1, RAPGEF5, DIPK1B, NALF1, SYT9, DNAJB2, PTDSS1, SHROOM3, MTERF4, CPLX2, TMTC2, GALNT3, GFRA1, SPRED3, MIPOL1, CALM1, ITGB4, SLIT2, GLRA3, ERC2, PFKP, CABCOCO1, NLGN1, SFXN5, SACS, MMD2, RAB4A, LRRC2, GNA14, PSD3, TSC22D1, NRXN3, ERRFI1, MCF2L2, CNPY4, ENAH, CALY, RUNX1T1, LAMP5, LRATD1, DPYSL5, GRM1, MT1X, IGSF9B, FHL2, TSPAN7, ACTN2, FGF12, CHD5, MT-ND1, KSR2, RFTN2, SCGB2B2, GUCY1B1, FSTL4, RASGRF1, CLIP3, DNM1, PKD1, PREPL, ARHGEF28, FARP1, FAM222A, COL24A1, USP43, LCAT, SLC16A7, JAKMIP2, ZNF566, LSAMP, GABBR2, DDR1, FCHSD1, DHFR, MAPT, GRIK5, GLRA2, BBS2, PDE4D, TEAD1, TET1, ATL1, GDPD1, RXFP1, EIF4E3, PAMR1, APOLD1, SLC24A3, MAP3K9, RHOBTB3, GPR63, KANK1, PTPRD, SLC7A1, LRRC4B, FBXO32, STX1A, LIN7A, PRICKLE2, FGF14, PTPRT, PODXL2, SERPINE2, PTCHD1, PRDM5, DPF3, PAICS, DACH1, NECAB3, SESTD1, RPGRIP1L, DZIP3, VCAN, EEF1A2, ARHGEF12, FAM171A2, MICAL3, FAM219A, DNAJC12, SPACDR, FAXDC2, SV2B, CHRM3, SLC30A3, SCRT1, TIMP3, ABCA3, ZNF536, ADAM19, ANO8, KCNT2, IRAK1BP1, RGS20, HECW1, DBN1, PLPPR5, SYNPO2, FRAS1, SCUBE3, ACAP3, CADPS2, GALNT15, CACNB4, TAFA2, MYOM2, NELL1, PGAP4, FOCAD, DEAF1, OTUD7B, DYNC1I1, NPM2, DRC4, SNORC, IGLON5, KIF1A, EFCAB6, ABCC8, DENND5B, ENTREP2, PDE7B, GSKIP, PPIL6, KCNJ3, FGD1, EXTL1, GRID2IP, NMNAT2, ABCF1, SLC2A6, CYP2J2, IL1RAPL1, ENC1, SHANK2, CNTNAP1, DIO2, INSYN2A, MT2A, CRIP2, DNAH6, EGLN3, ALDH1L1, CCDC171, LIFR, ATAT1, GRM3, EPHB1, IFITM3, NHSL3, HIVEP2, NETO1, XKR4, SRCIN1, GRIN1, KCNA1, ERBB4, ANKRD30B, KCNQ5, UNC79, FAM81A, ZNF521, RAB30, AGPAT4, PLOD2, GAD1, GFAP, SLC12A1, WFIKKN1, GATC, SVOP, LMTK1, PDZRN3, ADAM11, BCL11A, PIGQ, ADARB2, TSPAN5, ZNF483, GRM5, TSHZ2, GOT1, ARPP21, SLC6A7, BRD8, POLR3C, SYBU, EPHX1, FBLL1, ANK2, LDLRAD3, STK32A, ATP1A2, CTNNA2, ALDH1A1, CPEB1, SNU13, RAB11FIP5, ATP10B, DCHS2, IQCE, FZD3, AFF3, SEMA4F, CXXC5, MT3, MORF4L2, MOK, KCNA2, ICAM5, MRTFB, SH3GL3, PARD3, ENDOD1, NYAP2, COL21A1, RAB11FIP4, SNAP91, CDK14, DLC1, SLC8A3, OSMR, MATK, DPY19L1, NR3C2, PER3, PHACTR3, MT-ND4, PNPLA7, ZNF586, MTA3, ERICH3, ADAMTS6, MAPRE3, ZIM2, VWC2, NAALAD2, CASP9, RUNDC3B, SNX31, ECE1, CDH11, DUSP8, DRC11, FAM133A, HOMER1, GNAL, UNC80, GRIA2, SYTL4, ARHGAP42, KCNH5, DLGAP2, ZFYVE28, CACNA2D1, ADAMTS1, TNFRSF21, SLC9C2, APBB1, UBE2M, SPATA6L, RHOJ, LGI1, CDC42EP4, GULP1, CAMK2G, BEND7, MAP9, CABP1, CLCN4, PDE3A, TSPYL1, TSPOAP1, CDON, COL5A2, LRRTM3, TMEM132A, SORCS3, ANKRD33B, SEMA3E, MT1E, SLC17A7, ADGRA3, NDUFB4, NOS1, TTN, CAPN2, ZRANB3, TNXB, GOLGA8M, ARHGDIG, CPNE5, ELN, MT-ATP8, RIMS3, ETV1, GLT1D1, GRAMD1C, SCARA3, MDH1, KIFAP3, DAPK1, SYN1, MICALL2, REPS1, SNF8, PIAS4, RBFOX2, NBEA, SIDT1, MICAL2, RIMKLA, SEC14L5, C14orf132, NREP, CRAMP1, TENM3, GPIHBP1, ADGRL1, NTNG2, MXI1, CA11, GDAP1L1, NOL3, ZNF273, PRKAR1B, KCNH3, CA3, THSD1, SSTR2, ABLIM2, LRRC4C, NRCAM, RTN1, GLRB, ACACA, BICDL1, EXD3, EPHA10, CNTNAP3B, GAS2L1, IL17D, ZFTRAF1, PSD, MAMLD1, HSPBP1, PDE2A, LRRIQ1, RFX4, HMGA1, GPRC5B, PPFIBP1, FLACC1, PGBD5, SNED1, L2HGDH, KCNQ2, CCDC85A, ATP5ME, KYAT1, SAMD12, TFDP2, KCNJ9, TRPC4, ACSBG1, OSBPL10, MEIS2, ENHO, TMEM132D, ABTB3, PPP1R13B, SLC27A6, YPEL1, TMEM178A, OSBPL6, POLR2I, INA, TYRO3, CRB1, ZNF382, IQCJ-SCHIP1, RANBP1, LRRN1, EYA1, SHC3, FBXL16, ID4, ZNF589, SORBS1, CTH, ZNF512B, PIANP, CRYAB, RGS17, AKT2, ELOVL4, PTPN13, TUBB2B, EPHA3, FAM78B, NIM1K, MSH2, KIAA1549L, DDR2, RRP12, SLC16A14, NUMBL, C1orf198, CYCS, DPF1, CCDC148, ITGA3, IQUB, HEATR4, RGS9, GLT8D1, TAFA1, PCSK5, TMEM178B, RUSC1, ARHGAP39, USP49, RAI14, STXBP5, SYT1, FAIM2, KIAA1549, UTP25, IGFBP7, FAT3, SLC16A9, SLC4A10, LANCL1, STK33, AGAP3, PPP1R9A, ST8SIA5, MACIR, JPH4, SPARC, MBOAT2, COL23A1, SARM1, LIN28B, MRPL41, ACOT11, SPTBN4, KCNIP3, MRAP2, ADGRV1, PLIN5, PFN2, PLEKHA5, MAOB, SRRM3, CDC42BPA, IL1RAPL2, BMPER, SYNGR1, PKHD1, MAP7, RABL3, RNF180, NKAIN2, TPPP, LRCH2, CFAP91, MTCL1, GRB10, CDH12, SLC22A17, TXNRD3, SLC16A2, KIAA0825, ID3, NOL4, ABCA6, MTX1, ASTN1, ELAPOR1, POU6F2, ASPSCR1, FXYD1, CHST9, ASXL3, PPP3CA, PTPRZ1, GSTA4, CNTNAP5, FUT9, TENM2, CNR1, ING1, DYNLL1, CA10, ZBTB18, CACNG3, GRIN2A, SRSF8, MYO9A, CFAP54, PDZRN4, LHFPL4, MAPK8IP2, CIRBP, TMEM38A, CEP43, ALDH3B1, RERG, BTBD8, PHLDB1, CTNND2, SCN3A, PHLDA1, MED12L, GUCY1A2, QRICH2, KCNIP4, PDE1C, GPR39, PHYHIPL, CYP2U1, NDRG2, ZFAND2B, INPP5K, FAM13C, TMEM179, NTN4, TUBA8, KCNJ10, KLC2, ITPA, SPEF2, C1orf21, AKAP5, CNTNAP3, LUZP2, CNTN3, CFAP96, PITPNM2, CUL9, RASGRP1, CACNA1B, LARP1B, PGAM2, MGAT5B, FBXO16, CDH6, COPS6, PSAT1, CABLES2, PTPN4, MT-ND3, ANKRD36B, PIGP, MXRA7, ARHGAP32, STMN2, RTN4RL1, ZNF316, GPT2, CFAP161, DCLK1, ATP13A4, GGT7, GABRG1, AGAP1, CCK, ADAMTSL3, CACNA1E, NAP1L3, R3HDM1, MT-ND5, LCNL1, RPRML, SDK2, GNAO1, LZTS3, BMAL2, ACHE, MED8, MAGI1, SLC35F4, NPTXR, ME3, LRRC8A, FBXO41, DLG2, SEZ6L2, MAGED1, ADCY1, APC2, ATP9A, BAP1, MYO1B, SH3GL2, STK39, CLVS2, PALLD, WDR31, CADM2, WDPCP, KCTD16, KIF21A, NNAT, ZNF250, ADCY5, GPR75-ASB3, GJA1, DLG3, SYT5, NOS1AP, TMEM108, C4orf50, SYNGAP1, FOXG1, ESRRG, PIP4K2C, SIRT5, GABRA1, PKP2, TRPM3, ABCA5, PPP2R2C, SHISA4, CDH7, ADAM23, AKAP8L, TNFRSF25, RFPL2, TMUB1, EPHB6, ANKRD24, SLC4A4, OLFM3, PLXNA4, PLCB1, CAMK2N1, GIPC1, DAAM1, DLG4, KIAA1671, PRKCA, TOX3, ATP8A2, PID1, SPON1, PTN, KLHL32, NELFA, C16orf95, RAB37, CNTN5, PCDH11Y, DGKB, DNAI4, SHANK3, VEGFD, MAP3K13, MT1F, FAM161A, PRKD2, PKNOX2, SLC39A14, NHERF2, AKAP6, DGKZ, GPC1, RILPL1, AKAP19, SCG3, TPM1, PPP1R16B, CLSTN1, DPYSL4, KLHL23, PPIP5K1, ZSCAN31, JPH3, GPR180, CRB2, GRID1, UNC5C, ITGB8, COL4A3, SLCO1C1, LYRM7, LAMC1, CRACD, NPAS3, CPNE4, GUCA1B, TMEM130, PKIA, NCAM2, ARHGEF17, NR1D1, HGH1, PLCE1, CUBN, GDA, DNER, ANKFN1, ASPNAT, ZNF248, GRIK4, MLC1, IGIP, POU3F2, HSF4, HDAC11, PPP1R42, TTC39C, MYT1L, TMEM132B, GOLIM4, CASTOR2, MPHOSPH9, PCBP4, SEPTIN3, PLCH1, BRSK1, FBXO44, HMGCLL1, PPFIA3, CFAP70, LRRC3B, KCNAB1, PTK7, ZNF395, ESYT3, ADCY2, NME9, PRXL2A, ITGA1, SLIT1, HOMER2, UGDH, ATP1B2, LRP11, ACOT7, ZNF608, GOLGA8B, TRPC6, CEP170B, PLPPR2, SYT12, AFG3L2, CAMK4, PCID2, LRRTM2, MYRIP, SHISA6, WSCD2, CNKSR2, DUSP26, SLITRK4, ZSWIM5, RPS6KA6, ANKRD36, CKMT2, METRN, NTRK3, CFAP221, CACNA2D2, RBMS3, RIMS2, HEPACAM, IGSF11, KCNH1, RAPGEFL1, GRIP2, RITA1, BOC, DNA2, KIF1B, NFASC, ANO5, SPIRE1, CLDN12, ATRNL1, CAP2, SYN2, CHRM2, ABLIM3, UBL5, ADGRL2

Column: ALZ-21-e14504-s003.xlsx-Microglia_signatures-Unnamed_30
Genes (582): LAT2, FRMD4B, MTHFD1L, SKAP2, PLXDC2, RLF, GCNT2, GRB2, RAPGEF1, BACH1, BMP2K, CEP170, AP1B1, UNC93B1, SETD2, ELF1, NPL, SIRPB2, ARFIP1, ADAM28, LPCAT2, PLSCR1, MAP4K4, GPRIN3, EDA, PIK3R5, ZFP36L1, C6orf62, FRMD4A, ZC3HAV1, TRA2B, PPARD, N4BP2L2, CCM2, SPATA6, PLCG2, RPS6KA3, PRDM1, TSPAN15, ENTPD1, PTBP3, DNAJC13, NEK7, PKN2, SENP6, DOCK8, KTN1, RASSF2, MAML3, PBX3, CD86, IFNGR1, THADA, TAB2, PRMT2, MRC1, P2RX7, CD163L1, SPI1, SETX, SMG1, PREX1, SLC9A9, CDCP1, TMEM65, ATP8B4, SFMBT2, PICALM, HLA-B, FGD4, KDM6A, ABHD3, SAMSN1, ANP32A, SPNS2, FYB1, RAB10, SGK1, IFI44, KLHL6, DISC1, CHST11, CHST15, UVRAG, GLDN, TUT7, RASGEF1C, RBMS2, MYO9B, CPVL, VASH1, ATP10D, EPSTI1, ARRB2, TBC1D5, CD81, MAP3K1, HS3ST4, PLA2G4A, WDFY4, TGFBI, CD53, DDI2, GPR34, SLC2A9, AOAH, ACTR3, PSME4, CYFIP1, E2F3, MYO1F, ARHGAP25, HLA-DRB1, MS4A4E, SLC8A1, HLA-E, ZNF124, RAB7A, ZNRF2, SH3KBP1, LILRB4, CTSZ, WWC2, VSIG4, HLA-DMB, PIAS1, LARP4B, ANKS1A, WIPF1, RBM47, DPYD, TSPAN14, MED13L, ATF7IP, HLA-DRA, SNX13, KCNQ3, MEF2A, R3HCC1L, LPAR1, ZMYM2, CUL1, NASP, ZNF710, DRAM2, MEF2C, MPZL1, NEMF, LHFPL2, CDYL, DDX5, PTPRE, ASAH1, COP1, PECAM1, TBC1D2B, CPED1, KCTD12, APOE, KLHL5, PELI1, CARD8, SMURF2, ADCY7, ATM, STK4, SIPA1L2, TBC1D14, KMT2C, DOCK10, BNC2, DOCK4, ADGRG1, HSPBAP1, ADAP2, VPS13C, SDCCAG8, RTTN, PALD1, TMCC3, DLEU7, CTSB, HIF1A, TMSB4X, NFATC2, FHIT, NBPF1, MGAT5, FMNL2, EPB41L2, PARP14, P4HA1, TASOR, MAP3K3, ANKUB1, CREBBP, ANAPC16, LIMS1, SCIN, C3, GNAQ, PTPRJ, TPRG1, ARHGAP22, SNX27, RNF13, TMEM156, GALNT10, DOCK11, CX3CR1, ANKRD44, CDK8, GPCPD1, WNK1, USP9X, GPBP1, TNFRSF10D, CARD11, IL6ST, COMMD10, ARHGAP24, IRAK3, SDCBP, PFKFB3, GSN, NCOA2, PSAP, TM6SF1, ARHGAP15, NSMCE2, HAVCR2, RPL10, HPS5, PLAGL1, TTC27, ARID2, LRCH1, GALNT2, NFE2L2, FNDC3A, TTC7A, PDE3B, SRGAP1, NAIP, FNDC3B, MAN1A1, IFI44L, PRAM1, CTNNA1, LPAR6, OSTF1, ACSL1, FLI1, SSH2, PCM1, TLR2, SAMHD1, PTPRC, RAB31, TBC1D1, MSR1, WDFY3, GPATCH2L, TBC1D4, NCKAP1L, LAPTM5, RNF213, MS4A6A, AFTPH, SMAP2, APMAP, UBE2E2, LY86, MKNK1, MYL12B, XRCC4, ROCK1, ACBD3, IL4R, TBC1D22A, ZSWIM6, RCC2, RPS19, MITF, ARHGAP18, SERPINB9, SLC11A2, IL13RA1, EEIG2, CYBA, KYNU, PDE8A, SPECC1, DNAJB6, KATNBL1, AP3B1, SBF2, ATG7, S100A11, B2M, C1QB, F13A1, TDRD7, FTL, SNCA, ZFAND3, APPL1, CAPZB, HNRNPA2B1, GPNMB, TNPO1, IL18, SP100, LRRK1, HNRNPC, A2M, LCP1, S100Z, NCK2, SDK1, NUBP1, S100PBP, SEC23IP, SOAT1, GPBP1L1, GAB3, ESR1, ITM2B, SCAF11, RENBP, FOXN3, CNTRL, TGFBR2, RUNX2, LITAF, SRGN, ZFP36L2, MIS18BP1, DCAF5, STK32B, DCTN4, DDX17, EPS15, TGFBR1, SKIL, PIP4K2A, LRMDA, VAV1, TFEC, ATP6V1C1, SPTLC2, FGD3, USP6NL, MANBA, DOCK5, MERTK, RIN3, SLC4A7, HERPUD1, WASHC4, PAG1, ITGAM, UGCG, SMAD2, ZNF106, QKI, CPM, SH3RF3, L3MBTL4, SOCS6, FMN1, GAB2, USP15, C1QC, HEATR5B, CTTNBP2, TAOK3, EPS8, ETS2, ARHGAP9, MGAT4A, FCHSD2, GNAI3, HNRNPM, ATP11A, ATP2C1, HDAC9, USP39, SUCLG2, RGS1, HCLS1, DENND1A, CTTNBP2NL, CD74, FBXW4, RB1, SAT1, MYOF, SHOC2, RNF144B, MTMR3, SH3TC1, IFI16, NCOA3, ZNF618, VPS13B, CYTH1, C5AR1, STXBP3, SYNDIG1, TMEM106A, CAPZA1, TRPM2, SLC1A3, SORL1, RHBDF2, MAPKAP1, APBB1IP, PIK3R6, SNX29, EVI5, ALPK1, RUBCNL, ADAM10, ACAP2, ARHGAP31, MBNL1, STK3, TXNIP, RASSF3, ZEB2, RTN4, DDX60L, ANOS1, RAD51B, RNF135, ETV6, AXL, IFNGR2, SRGAP2, CGAS, LRP1, CSGALNACT1, STAB1, LRRK2, CAB39, CD163, ABR, MFSD1, PTAFR, WAC, WDR11, CYRIB, HPGDS, ZFAND6, SH3BGRL, OGT, OSBPL3, NIPBL, MAML2, DIAPH2, LPIN2, LDLRAD4, ABHD12, CSF3R, EXOC4, RAP1A, RCSD1, DYRK1A, ST6GAL1, IPCEF1, RAB2A, TMEM87B, CD84, ARHGAP6, SHTN1, CYTL1, SERPINB6, TBC1D16, ITGAX, FOXP2, PARVG, RUNX1, CTBP2, RGS10, SYK, MACROH2A1, JAZF1, USP53, FKBP5, SLC25A37, KCNQ1, TBXAS1, ALOX5, PDGFC, AFF1, ASXL2, SRGAP2C, RAB1A, EEF1A1, CTSS, BLNK, FAM120A, SLC11A1, LYN, ARL15, ACTB, RNF130, ITGAV, HELZ, STX7, NRDC, CSF1R, FEZ2, FCGR3A, DENND3, CELF1, ARHGAP12, PTEN, SRGAP2B, INPP5D, ELL2, FAM149A, ABCC4, REL, FMNL3, ATF6, ELMO1, OFD1, CHD7, FCGR2A, MTMR10, RAP1B, MAF, PARP9, DNAJC5, GNB4, SLCO2B1, MBNL3, TBL1XR1, CIITA, SPRED1, SPP1, JAK2, BHLHE41, TMEM165, KCNK13, FAM135A, PHC2, CTSC, MARCKS, PRIM2, CHD9, ITPR2, GSAP, TCF12, CDK6, NHSL1, BAZ2B, IRAG2, RREB1, EIF4G3, H2AC6, ZFHX3, CMIP, SWAP70, MTSS1, MYCBP2, ERICH1, BAZ1A, TNS3, IKZF1, STARD13, SUSD6, PAPOLA, TET3, DIP2B, BIRC6, DOCK2, RNF149, AKAP13, SLA

Column: ALZ-21-e14504-s003.xlsx-Microglia_signatures-HAM
Genes (41): GYPC, TGFBI, ZNF843, RUNX3, KCNJ5, DPYD, ZNF703, PHETA1, APOE, CLDN15, CD44, FBRSL1, TSHZ3, SMAD7, TTYH3, VENTX, S100A4, CBX6, ADAM8, SLC38A7, ARSA, CHCHD5, ULK3, A1BG, PLXNC1, SECTM1, PSTPIP1, TM9SF1, FOXP1, SMIM3, IL15, EMP2, ZNF696, ACD, STEAP3, PTPRG, ADAMTS13, GAS2L1, ATOH8, LSR, RFX2

Column: ALZ-21-e14504-s003.xlsx-Microglia_signatures-Unnamed_32
Genes (17): ZBTB8B, SELENBP1, MOV10L1, ASTN1, CECR2, IGSF10, PTPRZ1, MEIS1, ZNF662, RIMS2, TNFRSF21, NIN, TLN2, SERPINF1, GLT1D1, GRIA2, ZNF532

Column: ALZ-21-e14504-s003.xlsx-Microglia_signatures-Resting
Genes (26): GPR34, LRBA, SPARC, MFAP3, MED12L, ARHGAP5, CSMD3, GOLM1, CX3CR1, LRRC3, SELPLG, CD164, SALL1, CCR5, P2RY13, GPR155, GTF2H2, GCNT1, ADGRG1, P2RY12, CST3, PMEPA1, TMEM119, PLXDC2, TLR3, RAB39A

Column: ALZ-21-e14504-s007.xlsx-Sheet_1-Table_S2_Expression_changes_of_PNN-related_genes_in_control_AD_and_resilient_groups; ALZ-21-e14504-s007.xlsx-Sheet_1-Unnamed_7; ALZ-21-e14504-s007.xlsx-Sheet_1-Unnamed_16; ALZ-21-e14504-s007.xlsx-Sheet_1-Unnamed_25
Genes (59): PLXNA1, SEMA3A, ADAMTS3, BCAN, CTSB, ADAMTS20, PLXNA2, TNR, NCAN, CHST3, IL33, HAS3, FGF2, HAS2, HAPLN1, UST, ADAMTS2, HYAL2, B4GALT1, CHST7, CHSY1, VCAN, B3GAT1, P2RY12, NETO2, CHST12, NETO1, PVALB, CHPF, IL34, XYLT1, PTN, CD44, ADAMTS4, MMP9, CTSS, HYAL3, HAS1, ADAMTS5, CSGALNACT2, MDK, MMP2, ADAMTS1, CSGALNACT1, PTPRZ1, PXYLP1, ACAN, ADAMTS15, HYAL1, CHSY3, ADAMTS6, CHST11, ADAMTS7, ADAMTS8, CHST15, CSF1, PLXNA3, B3GALT2, PLXNA4
